Paper: PMC4549292
Source: Rummagene, which extracts columns of genes from supplementary tables. Genes are given as human symbols even where the study used another organism, and not in the table's order.

Column: pgen.1005455.s002.docx-0-Gene
Caption: differentially expressed genes in our cohort both in subcutaneous adipose and other tissue types (**S2 Table**)  Analysis of differentially expressed genes in PCOS adipose (LHCGR, WIBG, RAB5B, IKZF4, INSR) in 7 datasets from NCBI’s Gene Expression Omnibus (GEO) repository.(DOCX)  Click here for additional data file
Genes (5): IKZF4, INSR, LHCGR, PYM1, RAB5B

Column: pgen.1005455.s005.xlsx-meQTL_P_Values-Locus
Caption: were associated with methylation level of three CpG residues clustered in the STON1-GTF2A1L gene (**S5 Table**)  Results of meQTL analysis passing correction for multiple testing for each PCOS locus.(XLSX)  Click here for additional data file
Genes (8): DENND1A, FSHR, HMGA2, INSR, LHCGR, RAB5B, THADA, YAP1

Column: pgen.1005455.s001.docx-0-Unnamed_0
Caption: in PCOS. Several windows contained genes that were not expressed in our adipose samples (**S1 Table**)  Definition of the genomic windows around the SNPs previously associated with PCOS in GWAS.(DOCX)  Click here for additional data file
Genes (9): AOPEP, DENND1A, FSHR, HMGA2, INSR, LHCGR, THADA, TOX3, YAP1
